Paper: PMC11782167
Gene lists read by software from the paper's tables and supplementary files (Rummagene). Names were converted to human gene symbols, whatever the organism studied; row order is not kept.

Column: fphys-15-1520008.nxml-TABLE_1-BrS_susceptibility_genes
Genes (20): HCN4 GPD1L SCN10A SCN1B SCN2B KCND3 ABCC9 KCNE3 SLMAP CACNA1C PKP2 SCN5A CACNA2D1 HEY2 SCN3B SCN4A KCNJ8 TRPM4 KCNE5 RANGRF
